Paper: PMC5137269
Source: Rummagene, which extracts columns of genes from supplementary tables. Genes are given as human symbols even where the study used another organism, and not in the table's order.

Column: jsmr-51-070.nxml--Group
Caption: increase in their percentage of contraction in concentrations of CCh compared to the CG (**Table 2**)  Values of pD2 of CCh in the CG, G3, G4, G5, G6 and G8 groups on rat tracheaCGG3G4G5G6G8
Genes (5): C6orf47, GPANK1, BAG6, CLIC1, CTSG
